Paper: PMC8253965
Source: Rummagene, which extracts columns of genes from supplementary tables. Genes are given as human symbols even where the study used another organism, and not in the table's order.

Column: mmc2.xlsx-Feuil1-Unnamed_2
Caption: Supplemental Table S1
Genes (571): A1CF ABAT ABCB1 ABCE1 ABCF3 ABHD14B ABHD16A ACAA1 ACAA2 ACAD9 ACADM ACAT1 ACO2 ACOT13 ACSL4 ACTL6A ACTR1A ACTR2 ADAR ADNP ADSL AGFG1 AGL AGPS AHSA1 AIP AKR7A2 ALCAM ALDH18A1 ALDH4A1 ALDH7A1 ALDOC ALG2 AMPD2 ANP32E AP1B1 AP1G1 AP2A1 AP2A2 AP2S1 APMAP ARFGAP1 ARFIP2 ARG2 ARID1A ARID3A ARL3 ARMCX3 ARPC2 ASNS ASPH ATG9A ATP1B1 ATP2B4 ATP5MG ATP6V0A1 ATP6V1A ATP6V1B2 ATP6V1H ATXN10 BAG6 BCAP31 BCLAF1 CACNA2D1 CADM1 CADPS CALB2 CAMK2G CAND1 CAP1 CAPN2 CAPNS1 CARHSP1 CBX1 CCAR2 CCDC6 CCT5 CD63 CDC42 CDC5L CDK4 CDK5 CELF3 CHORDC1 CIAPIN1 CLIC4 CLPTM1 CLPTM1L CNDP2 COPA COPB1 COPG1 COPS5 COPZ1 CORO1A CORO1B CORO1C COX4I1 COX5A CPNE1 CRKL CRYZ CSNK2A1 CSTB CTBP1 CTBP2 CTNNBL1 CTPS1 CTPS2 CTSA CUL4B CYFIP1 CYFIP2 CYP51A1 CYRIB DBNL DCPS DCTN2 DCTN4 DCX DDAH1 DDX19A DDX42 DEK DENR DHCR24 DHX36 DIS3 DNAJB1 DNAJC3 DNAJC7 DNAJC8 DNM1L DNM2 DNMT1 DPP3 DPYSL5 DRG1 DUT DYNC1H1 DYNC1I2 DYNC1LI2 EBP EDC4 EFTUD2 EIF3B EIF3C EIF3E EIF3H EIF3K EIF3L EIF4E EIF4G2 EIF4H EIF5 EMC3 ENPP4 EPB41L3 EPCAM EPS15L1 ESYT2 ETFDH FAF1 FAM120A FARSA FDFT1 FH FKBP1A FKBP2 FLII FLOT1 FNBP1L FSD1L FUBP1 FUBP3 G6PD GABARAPL2 GART GATAD2B GBA1 GCN1 GDAP1 GDI1 GDI2 GFM1 GFPT1 GIPC2 GLB1 GLOD4 GMPPA GNL1 GNPDA1 GNS GPS1 GSK3B GSS GSTM1 GSTM2 GSTM3 HARS1 HCFC1 HDAC2 HDGF HDLBP HECW2 HELLS HEXA HID1 HM13 HNRNPUL1 HSPA4L HTATSF1 IDH3A IDI1 IGFBP5 INPP1 IPO5 IPO7 IRF2BPL IRGQ IST1 ITPA KARS1 KIF1A KIF21A KLC2 KLC4 KPNA2 KTN1 KYAT3 LAP3 LIMA1 LMAN1 LMAN2 LNPK LOC102724023 LONP1 LRPPRC LRRC40 LRRC47 LUC7L2 MACF1 MAGOH MAP2K1 MAP2K2 MAPK1 MAPK3 MAPRE2 MARCKSL1 MAVS MCCC2 ME2 MIA3 MIF MOB1B MOGS MRE11 MSH6 MSI1 MTA2 MTAP MTSS1 MVK MYDGF MYEF2 MYO1D MYO6 NAGK NAMPT NANS NAP1L1 NAPB NAV1 NCALD NCBP1 NDUFS1 NDUFS3 NDUFV2 NEK9 NELFB NELFE NEU1 NHERF1 NIF3L1 NIPSNAP1 NIT1 NME2 NMT1 NNT NR3C1 NRDC NSDHL NSUN2 NT5DC1 NUCB2 NUDT16L1 NUDT5 NUP155 NUP205 NUP210 NUP50 NUP93 NXF1 NXN OGDH OGT OTUB1 OXSR1 PANK4 PATL1 PCCB PCNP PCYOX1 PCYOX1L PCYT2 PDCD5 PDCD6IP PDE12 PDHB PDLIM1 PDXDC1 PEG10 PELP1 PFAS PFDN6 PFKL PFKM PFKP PGAM1 PGD PGLS PGM2 PGP PGRMC1 PHPT1 PIGK PIN1 PITRM1 PLCXD3 PLPBP PNPLA6 PNPT1 POLR2H POR PPA1 PPM1A PPM1G PPOX PPP1R12A PPP2CA PPP2R1A PPP2R1B PPP2R5E PREP PRKAR2A PRKCSH PRPF3 PRPF40A PRPF6 PRPSAP1 PRRC2C PRUNE1 PSMA7 PSMB1 PSMB2 PSMB5 PSMB7 PSMD13 PSMD4 PSMD6 PSMD7 PSME2 PTBP2 PTGR1 PTPN1 PTPN11 PYGB QSOX1 RAB21 RAB3GAP2 RAB6A RAB6B RAD50 RALA RANBP1 RANBP6 RANGAP1 RAP1A RAP1GAP RASA4B RBBP4 RBM25 RBM39 RBM4 RBM47 RCN1 RCN2 REEP5 RHOA RING1 RNPEP RO60 RPL10 RPL10A RPL15 RPL5 RPL6 RPRD1A RPRD2 RPS10 RPS15A RPS19 RPS2 RPS21 RPS28 RPS6KA1 RRM1 RTF2 RTN4 SACM1L SAE1 SAR1B SARM1 SCAMP1 SCARB2 SCD SCFD1 SCIN SCRIB SCRN1 SDHA SDHB SEC11A SEC22B SEC31A SEC63 SEL1L SEPTIN7 SERPINB6 SF1 SF3A1 SF3B1 SF3B2 SF3B3 SF3B6 SFXN1 SGPL1 SGTA SH3BGRL SH3GL1 SH3GL2 SH3GLB2 SHMT2 SLC25A11 SLC25A24 SLC29A1 SLC39A10 SLC3A2 SLFN11 SLIRP SMARCA2 SMARCC2 SMARCD2 SMARCE1 SMC1A SMC2 SNRPA SNRPB2 SNW1 SNX1 SNX2 SNX3 SORD SORT1 SPR SPRYD4 SPTAN1 SPTBN1 SPTBN2 SRC SRP54 SRP68 SRP72 SRP9 SRSF5 SSB SSR1 SSR4 SSRP1 STAU1 STX12 STX1A STX3 SUGT1 SUPT16H SUPT6H SV2A SYNJ2BP TAGLN3 TBCB TCERG1 TES TFRC TGOLN2 THOC2 THOP1 THRAP3 TIAL1 TJP2 TLN1 TM9SF4 TMED10 TMED7 TMED9 TMOD3 TNPO2 TNPO3 TOMM70 TP53 TP53BP1 TPM4 TPP2 TPR TRIR TRMT112 TRMT6 TRNT1 TSN TWF2 TXNDC17 TXNDC5 TXNL1 UBA6 UBAP2L UBE2L3 UBE2M UBE2O UBE2T UBQLN1 UBQLN2 UBQLN4 UBR4 UBXN4 UGGT1 UGP2 UMPS UQCRB UQCRFS1 USP11 USP39 USP7 USP9X VBP1 VCP VDAC3 VPS26A WASF3 WDHD1 WFS1 XAB2 XPNPEP1 XPO1 XPO5 XPO7 XRN2 YARS1 YBX1 YES1 YTHDF3 ZFR ZMPSTE24
